Source: Rummagene, which extracts columns of genes from supplementary tables. Genes are given as human symbols even where the study used another organism, and not in the table's order.

Genes (25): AIF1, C1QA, C3AR1, CCL4, CCR1, CD48, CD53, CD86, CSF1R, CTSS, FCER1G, FCGR2B, HCK, IL10RA, IRF8, ITGAM, ITGAX, ITGB2, LAPTM5, LCP2, LY86, PLEK, PTPRC, TLR2, TYROBP
Column: medi-103-e40293.nxml-Table_1-MCC; medi-103-e40293.nxml-Table_1-MNC; medi-103-e40293.nxml-Table_1-Degree

Genes (25): AIF1, C1QA, C3AR1, CCL4, CCR1, CD53, CD74, CD86, CSF1R, CTSS, FCER1G, FCGR2B, HCK, IL10RA, IRF8, ITGAM, ITGAX, ITGB2, LAPTM5, LCP2, LY86, PLEK, PTPRC, TLR2, TYROBP
Column: medi-103-e40293.nxml-Table_1-EPC

Genes (25): AIF1, C1QA, C1QC, CCL4, CCR1, CD48, CD53, CD86, CSF1R, CTSS, FCER1G, FCGR2B, HCK, IL10RA, IRF8, ITGAM, ITGAX, ITGB2, LAPTM5, LCP2, LY86, PLEK, PTPRC, TLR2, TYROBP
Column: medi-103-e40293.nxml-Table_1-Closeness; medi-103-e40293.nxml-Table_1-Radiality

Genes (25): AMPD3, APOE, C1QC, C5AR1, CCL4, CD48, CD52, CORO1A, CTSS, CXCR4, FCER1G, HLA-DRA, IGSF6, ITGAM, ITGAX, ITGB2, LCP1, LY86, MMP12, NCF2, PLEK, PTPRC, SCD, SLAMF8, TYROBP
Column: medi-103-e40293.nxml-Table_1-Bottle_neck

Genes (25): APOE, BCL2A1, C1QC, C5AR1, CCL4, CD48, CD52, CD86, CORO1A, CTSS, CXCR4, FCER1G, HLA-DRA, IGSF6, ITGAM, ITGAX, ITGB2, LCP1, LY86, MMP12, NCF2, PLEK, PTPRC, SCD, TYROBP
Column: medi-103-e40293.nxml-Table_1-Eccentricity

Genes (10): CCL4, CTSS, FCER1G, ITGAM, ITGAX, ITGB2, LY86, PLEK, PTPRC, TYROBP
Column: medi-103-e40293.nxml-Table_2-Gene

Paper: PMC11576009
